Paper: PMC4257841
Source: Rummagene, which extracts columns of genes from supplementary tables. Genes are given as human symbols even where the study used another organism, and not in the table's order.

Column: v1.xml-Table_2-Closest_gene
Genes (13): ARHGEF5 BCL9 ERP44 HNF4A IRF5 ITGAV ITPR2 LAT MEIS2 PLA2G4F POU2AF1 TGFBR2 TGFBR3

Column: v1.xml-Table_3-Closest_gene
Genes (9): COL1A2 FDFT1 FOXP1 GRB2 JUN MMP13 RARB ST8SIA4 TGFBR3
